Paper: PMC7054384
Gene lists read by software from the paper's tables and supplementary files (Rummagene). Names were converted to human gene symbols, whatever the organism studied; row order is not kept.

Column: Table_1.DOCX-0-Antibody_against
Caption: All antibodies were obtained from BD Biosciences, BioLegend, eBioscience, R&D Systems or MD bioproducts (**Supplementary Table 1**)  Click here for additional data file
Genes (21): ANPEP, CCR1, CCR2, CCR3, CCR5, CCR6, CCR7, CCR9, CD14, CD19, CD34, CD4, CD8A, CSF1R, CX3CR1, CXCR2, CXCR3, CXCR4, CXCR5, KIT, PTPRC

Column: fimmu-11-00321.nxml--Target_gene; fimmu-11-00321.nxml--Unnamed_0
Caption: which a positive control cell population could be identified was determined by flow cytometry (**Table 3**)  Description of chemokine receptor detection antibodyCX3CR1CXCR2CXCR3CXCR4CXCR5CCR1CCR2CCR3CCR5CCR6CCR7CCR9
Genes (17): CCR1, CCR2, CCR3, CCR4, CCR5, CCR6, CCR7, CCR8, CCR9, CXCR2, CXCR3, CXCR5, GAPDH, LTB4R, PTGER3, RPL30, UBC

Column: fimmu-11-00321.nxml--Antibody_target
Genes (11): CCR1, CCR2, CCR3, CCR5, CCR6, CCR7, CCR9, CXCR2, CXCR3, CXCR4, CXCR5

Column: fimmu-11-00321.nxml--Positive_control
Genes (5): CD14, CD19, CD4, CSF1R, PTPRC
